Paper: PMC6994530
Gene lists read by software from the paper's tables and supplementary files (Rummagene). Names were converted to human gene symbols, whatever the organism studied; row order is not kept.

Column: 12072_2019_10007_MOESM1_ESM.docx-0-GENE_NAME
Caption: Supplementary material 1 (DOCX 58 kb)
Genes (5): ALB, APOB, CYP3A4, KRT19, LGR5

Column: 12072_2019_10007_MOESM1_ESM.docx-1-GENE_ID
Caption: Supplementary material 1 (DOCX 58 kb)
Genes (43): ACE2, ACMSD, ACOT12, AKAP12, ALB, APOB, APOBEC1, APOC3, AVP, AWAT1, CD36, COL6A2, CYP2C8, CYP3A4, DAPK2, DISP2, F13B, FKBP5, GDPD2, HMGCS2, HSD11B2, IGF2R, KCNMB2, MEP1A, PHGR1, PLA2G12B, PLAAT2, RBPMS2, SAMD9, SCNN1B, SCNN1G, SLC16A9, SLC26A3, SPX, SULT1C2, SULT1C3, TBPL2, TMPRSS6, UGT2B11, UGT2B28, UGT2B4, ZBTB16, ZNF114

Column: 12072_2019_10007_MOESM1_ESM.docx-2-GENE_ID
Caption: Supplementary material 1 (DOCX 58 kb)
Genes (47): ALDH3A1, ANLN, ASF1B, ASPM, BIRC5, BUB1, CCK, CCNB2, CDC20, CDC25C, CDC45, CDK1, CEP55, CLDN2, CRIP1, CSPG5, DTL, ELOVL4, EPHB3, FAIM2, FLNA, GINS2, GTSE1, H2AC20, IGFL1, IL33, KCNE3, KCNH8, KLK6, KRT13, MXRA5, MYB, NEK2, NR4A1, NUF2, NUPR2, NUSAP1, PHGDH, PTTG1, RIBC2, RRM2, SCARA3, SHCBP1, SMPX, SPINK4, TTK, UHRF1
